Paper: PMC2570488
Source: Rummagene, which extracts columns of genes from supplementary tables. Genes are given as human symbols even where the study used another organism, and not in the table's order.

Column: pone.0003575.s005.xls-Table_S3-Unnamed_7; pone.0003575.s005.xls-Table_S3-Unnamed_20; pone.0003575.s004.doc-0-Gene
Caption: those 29 genes was 141, which accounted for 14.0% of the total concurrent CVs (**Table S3**)  (0.09 MB XLS)  Click here for additional data file
Genes (29): WAS, KIT, ATM, FANCG, CHEK2, MLH1, TSC2, CDKN2A, SDHD, BRCA1, JAK3, RAG1, MEN1, MSH2, MSH6, RET, BRCA2, TP53, PTCH1, APC, CDK4, FANCC, ADA, VHL, FANCA, WT1, RB1, WRN, PMS2

Column: pone.0003575.s003.xls-Table_S1-Unnamed_9
Caption: in HGMD (‘concurrent’ CVs, group [C] in Figure 1; the complete list is in **Table S1**)  (0.51 MB XLS)  Click here for additional data file
Genes (426): MLYCD, SLC25A4, ATP1A2, ATP7B, CFTR, FGF23, CSF2, SCNN1A, PMS1, BAAT, RAG1, KEL, CD36, FANCA, GRIN2B, ADA, MED13L, SLC19A2, NR0B2, AVPR2, WFS1, GNAS, ADRB3, SCN5A, CRYGC, MTNR1A, ATP2A3, STX1A, FGD1, FECH, SLC4A1, TYR, CPS1, ERCC2, PON1, RHO, PLD2, FOXE1, SPINK5, BARD1, SGCA, SLC6A3, DEFB1, PDHA1, SDHD, TBXA2R, NFATC4, TPMT, CR1, PMS2, EDN1, CBS, ERCC6, CYP1A1, GGCX, B3GALNT1, ETFA, PRND, HLA-B, LIG4, RNASEL, KCNJ11, HTR2A, AQP2, BBS4, BTD, DHCR7, GJA1, GJB6, ABCB11, CSF1R, CSF2RB, FOXL2, NPHS1, SLC12A3, RPS6KA3, GALC, MATN3, CYP27B1, BLMH, CYP2C8, ACADVL, MYO7A, POMT1, MSH2, TH, TLR2, VWF, HK2, MTHFR, RHAG, NDP, MYF6, ABCA4, SNCAIP, LEP, CREBBP, FMO3, WAS, KCNH2, PEX12, SELPLG, NAT2, MLH1, CYP2C9, RET, CYP11B1, HBB, PRODH, GSTA2, PLA2G7, ASL, PON2, ATM, NEU1, FMO1, UCP3, NAT1, GJB3, ABCC8, PFKM, KCNE2, PAPSS2, ACADS, CCR5, KCNE3, KCNA1, SLC22A2, ARSL, TGFB1, MID1, ESR2, GCGR, CCR2, PPOX, FAH, IMPA2, SREBF2, MC4R, SLC27A4, APRT, MTMR2, KRT17, FANCG, AGXT, COL1A2, PPP1R3A, MSX1, PPARGC1A, ART4, BHMT, CRB1, KRT14, PKD1, ATP2A2, CHST6, IFNGR1, GUCY2D, CPT2, EDN3, ACVRL1, HEXB, HNF1B, SCARB1, WT1, IRS2, MLH3, PGAM2, CYP2C19, SHMT1, AVP, BCS1L, ABCA3, GLA, HSPA1B, COL4A4, KRT8, FGFR4, JAK3, THRB, ARFGEF2, MEFV, CX3CR1, GSTT1, EPHX1, GAA, SPINK1, KCNQ1, AMPD1, KCNE1, ABCC6, CTSD, CTSC, VHL, ARSB, PMP22, PRLHR, PENK, EIF2B5, USH2A, LMNA, HLCS, PITX2, NQO1, FUT1, SHH, EXO1, SURF1, TP53, ELAC2, MYOC, NCF2, GSTP1, HBA2, FANCC, APC, COMP, IL4R, MTR, NOTCH3, GFRA1, PAX9, TSC2, RB1, IRS1, MYH7, COL7A1, DPYD, PSEN1, MTHFD1, GAMT, NPY, SLC26A4, FUT3, COL4A5, COMT, CDA, MC1R, BCL2, TAS2R38, SFTPA1, ATP8B1, CHL1, FLNA, LMX1B, NOG, GFI1, SLC2A2, P2RX7, KRT75, LEPR, ACTG1, EPB42, UCP2, CASP10, RHCE, HSD3B2, EDNRB, MYO5A, BDNF, RAD50, HESX1, ASPA, PARK7, KRT16, GNRHR, BRCA1, NPR1, MPI, HOXD13, ZFPM2, ENPP1, HTR6, MVK, FXN, GDF5, CCKBR, PRF1, TFRC, PC, AQP1, NDUFS8, GZMB, CD38, PEX7, PAH, NFKBIA, FUCA1, CYP19A1, KIT, LRP5, FMO2, CYP2A6, CYP11B2, APP, NR0B1, HSD17B10, IL1B, UCP1, TTR, SLC26A2, UMOD, MBL2, HTR1B, BCAM, HTR2C, CACNA1S, AGER, CDKN1A, PRKN, HSD11B2, SULT1A1, INHA, MYBPC3, PKHD1, FAAH, CRP, NPC1, HSD17B3, A2M, CDKN2A, MGMT, G6PC1, MC2R, ALAS2, PSEN2, CYBA, CASR, GNE, GLI3, CPT1A, G6PD, CYP1B1, HFE, SLC25A20, SOX9, GALE, AGRP, PKLR, PPARA, AKAP10, DRD2, RHD, EBP, RYR1, OPTN, DRD4, DYSF, MEN1, HEXA, CLN5, LRP1, TNFRSF1B, SLC5A1, ARSA, BTK, KRT6A, OCA2, MTRR, FMO4, BEST1, NKX2-1, RP2, ADH1C, GFAP, KRT12, C3, POR, ADRB1, PRNP, FTCD, MSH6, GALT, CYP2D6, MYOT, TIMP2, GIPR, FSHR, LGI1, IDUA, ADAMTS13, CHEK2, MECP2, VDR, ADD1, H6PD, OLR1, CACNB4, GSS, WRN, MKKS, GJA4, FUT6, NKX2-5, FGFR3, GFPT2, CFH, HTR5A, SGCB, IL12RB1, NR3C1, VCAM1, TAP2, GABBR1, DIO2, SERPINA1, CYP3A4, ABCB4, HNF1A, SCO2, FBN1, MS4A2, CDK4, PCCB, EPHX2, PTCH1, GJB2, BRCA2, KL, DKC1, XK, CTF1, ADRB2, CYP2A13, MPL, ITGB2

Column: pone.0003575.s003.xls-Table_S1-Unnamed_22
Caption: in HGMD (‘concurrent’ CVs, group [C] in Figure 1; the complete list is in **Table S1**)  (0.51 MB XLS)  Click here for additional data file
Genes (425): GNRHR, G6PC1, MBL2, ADRB2, HTR2A, MGMT, PAH, FUT3, RHAG, EBP, EIF2B5, PPP1R3A, GFPT2, NAT2, TBXA2R, ASL, RHO, NR0B1, ACTG1, CRP, UMOD, KRT16, MYOC, COL1A2, NEU1, SLC12A3, PEX7, GSS, GFI1, FAAH, NKX2-5, HNF1B, SCN5A, SFTPA1, IRS2, CDA, KL, FXN, THRB, ADD1, NDUFS8, GJA4, A2M, MLH3, KRT17, PPARA, ASPA, POR, EPHX1, KCNE3, RAG1, HK2, UCP1, PRLHR, SLC4A1, FMO3, GFAP, NDP, CDKN1A, ATP8B1, MC2R, CRYGC, HSD17B3, UCP3, INHA, HSPA1B, DIO2, CSF1R, RHCE, ABCB4, VCAM1, HSD11B2, FMO4, GFRA1, MED13L, NCF2, ALAS2, CACNB4, FGFR3, CYP1B1, CLN5, BCAM, GJA1, PON1, EDNRB, PGAM2, SERPINA1, CYP1A1, FANCC, PKD1, KRT12, VWF, HTR6, NPHS1, MLH1, EPB42, HNF1A, CYP11B2, CCKBR, MYBPC3, SGCB, RHD, CHEK2, KCNE1, BCL2, OPTN, APP, RB1, MS4A2, ART4, IRS1, EDN1, CD36, MTR, FMO2, ELAC2, FGFR4, ADRB1, H6PD, BAAT, IL1B, AQP2, PON2, GSTT1, SLC25A20, KRT14, ERCC6, DPYD, TSC2, GJB3, MPI, NPY, FGD1, MVK, PKLR, CYP11B1, AQP1, POMT1, MID1, HLA-B, XK, IMPA2, COMP, EPHX2, ZFPM2, LRP5, CYBA, FBN1, WAS, PC, BRCA1, PMP22, PRKN, TYR, PKHD1, HEXB, KCNH2, FGF23, PEX12, NOG, NPR1, ACADS, LIG4, BLMH, PTCH1, NAT1, HFE, FMO1, HSD3B2, EXO1, GDF5, TAS2R38, ATP1A2, CPT1A, GAMT, NFATC4, LMNA, JAK3, BARD1, CD38, PMS1, PPARGC1A, BCS1L, HSD17B10, CYP3A4, ITGB2, SLC22A2, CDKN2A, PPOX, MTRR, GJB2, MTMR2, GALT, FANCG, TLR2, NR3C1, KEL, HBB, GGCX, COL4A5, ACVRL1, CYP19A1, CBS, PDHA1, SNCAIP, BEST1, LGI1, RET, MTHFD1, SLC26A2, COMT, PARK7, BBS4, GLI3, ATP2A3, MECP2, SLC26A4, FANCA, GSTA2, MEFV, TP53, B3GALNT1, FUT6, CYP2A6, SPINK5, C3, GSTP1, SCARB1, COL4A4, BTK, DRD2, CSF2, NR0B2, PRODH, ATP2A2, UCP2, KCNA1, MATN3, KCNJ11, CDK4, PRF1, MTNR1A, TH, GCGR, CYP2C8, AKAP10, NQO1, AGRP, AGER, FAH, CPS1, ENPP1, SGCA, CCR5, NKX2-1, ABCA3, CASR, APRT, TIMP2, PSEN2, MLYCD, FLNA, IDUA, MPL, PCCB, OLR1, PMS2, GALC, SCNN1A, CHL1, PLD2, GNAS, WT1, SCO2, ETFA, FOXE1, NOTCH3, TPMT, CTSC, IL12RB1, ERCC2, SLC2A2, LMX1B, CYP2C9, SLC5A1, CASP10, MYO7A, SELPLG, GZMB, STX1A, KCNE2, DYSF, VHL, FSHR, RAD50, PSEN1, CTSD, GIPR, SPINK1, SLC19A2, PRND, SREBF2, SLC27A4, IL4R, FECH, ABCA4, PAPSS2, CRB1, GJB6, WRN, TTR, RPS6KA3, GLA, G6PD, CYP27B1, MSH6, ADAMTS13, CFH, PAX9, MYO5A, TGFB1, P2RX7, MSH2, APC, HTR5A, SLC25A4, SLC6A3, SULT1A1, PENK, AMPD1, CYP2A13, PITX2, ADH1C, MYOT, KCNQ1, GABBR1, CSF2RB, BHMT, ADA, TNFRSF1B, CX3CR1, VDR, BRCA2, LRP1, HTR1B, GRIN2B, AVPR2, MKKS, OCA2, FTCD, SHH, KIT, CYP2C19, CACNA1S, ABCC6, DKC1, ARFGEF2, KRT8, CYP2D6, IFNGR1, CHST6, CFTR, ABCB11, DEFB1, RP2, SHMT1, CTF1, MC4R, HTR2C, AVP, LEPR, DRD4, SOX9, MYH7, FUCA1, ARSL, BDNF, ADRB3, TAP2, COL7A1, FOXL2, MTHFR, ARSA, WFS1, DHCR7, HEXA, LEP, PFKM, CREBBP, MYF6, ATM, BTD, NPC1, PLA2G7, TFRC, SDHD, ARSB, SURF1, HOXD13, ESR2, HESX1, CR1, KRT6A, MSX1, PRNP, RNASEL, NFKBIA, ACADVL, GAA, GNE, GUCY2D, AGXT, RYR1, EDN3, MC1R, CPT2, FUT1, HLCS, ABCC8, CCR2, USH2A, HBA2, ATP7B, GALE, MEN1

Column: pone.0003575.s007.xls-Table_S5-Unnamed_21
Caption: of CVs (326/461; 70.7%) in the concurrent group [C] was predicted to be damaging (**Table S5**)  (0.31 MB XLS)  Click here for additional data file
Genes (406): ALAS2, AGXT, COL1A2, CFH, CYP27B1, PLD2, GALT, EPHX1, IL12RB1, MC1R, ADD1, MTMR2, PON2, CR1, GALE, FGF23, KRT12, RAG1, ASPA, MTHFD1, BDNF, SCNN1A, HLCS, PMS2, ABCA4, SDHD, BBS4, DPYD, HESX1, CYBA, RHCE, ACADVL, NAT2, FGD1, LGI1, KL, ATP8B1, APC, NPC1, BRCA1, AQP1, MPI, SURF1, SCO2, HTR1B, HOXD13, DIO2, GLA, RPS6KA3, SCN5A, ADRB1, MYH7, CSF1R, ADAMTS13, OCA2, SLC12A3, CCKBR, CYP1B1, FMO3, ACVRL1, SREBF2, ADRB2, AGER, HTR2A, FMO2, KCNE1, DRD4, HNF1B, SHH, COL4A5, PPOX, CYP3A4, SLC19A2, PMP22, FGFR3, CPT2, ART4, PFKM, HTR5A, LEPR, FANCA, SLC4A1, CPT1A, MYO7A, LMNA, HBA2, FLNA, ABCA3, GAA, COMP, PRLHR, P2RX7, ETFA, CYP2C9, MYOC, KRT75, BLMH, ATP7B, BRCA2, GALC, CYP2D6, COL7A1, C3, MVK, NEU1, FBN1, CFTR, CSF2RB, SULT1A1, GIPR, BCAM, GAMT, CCR5, A2M, ABCC6, PRND, NR3C1, CHST6, USH2A, NPY, AVP, PPP1R3A, B3GALNT1, PMS1, BARD1, CRB1, EIF2B5, BTK, RHAG, NPR1, MECP2, ARSA, SGCB, VWF, TAS2R38, BHMT, MEN1, POR, TLR2, CD38, NR0B1, ATP2A2, AVPR2, POMT1, ABCB11, TAP2, ARSL, MSH6, GJA1, WRN, CYP1A1, MC2R, MEFV, NOG, IL4R, ERCC2, GLI3, NDP, GFRA1, TP53, SLC27A4, KRT17, DYSF, TNFRSF1B, SLC26A2, GSTA2, ACADS, UCP2, PSEN2, GNE, HK2, MKKS, CASP10, MTNR1A, BCS1L, PKLR, VDR, BCL2, MYOT, CLN5, PTCH1, FSHR, OPTN, PAPSS2, CACNA1S, SPINK5, LEP, RHD, GGCX, MLYCD, PEX12, ZFPM2, PPARA, DHCR7, MSH2, NOTCH3, HSD17B10, ASL, SLC25A4, EDN3, HSD3B2, SLC26A4, HBB, KRT14, KEL, NFATC4, G6PD, EBP, NR0B2, ATP2A3, ADH1C, FUCA1, ABCC8, XK, FUT1, IRS2, UCP1, ERCC6, MTRR, APP, FMO1, FANCG, SLC2A2, GJA4, ATP1A2, CSF2, GSTP1, SERPINA1, DKC1, FXN, MTHFR, TGFB1, CHEK2, KCNH2, PRKN, MC4R, SCARB1, CREBBP, CYP2C8, HEXA, KRT16, EDNRB, NCF2, GZMB, WT1, PDHA1, GFAP, CYP11B1, EPHX2, EXO1, CRYGC, CTSD, GJB2, BEST1, AQP2, GSS, IRS1, GFPT2, TFRC, NKX2-5, TYR, DRD2, CACNB4, KCNE3, CHL1, PPARGC1A, RP2, PON1, KCNA1, FGFR4, ITGB2, CYP19A1, UMOD, MPL, ARFGEF2, NAT1, PRF1, NQO1, MS4A2, SGCA, SLC5A1, MLH3, CCR2, ATM, TH, CTF1, HSD11B2, CYP2C19, RHO, SLC22A2, RYR1, SOX9, TTR, UCP3, SLC25A20, SELPLG, GFI1, PKHD1, HEXB, AKAP10, CDK4, MLH1, THRB, MYO5A, GDF5, CX3CR1, GCGR, MID1, ELAC2, PCCB, NFKBIA, VCAM1, ACTG1, CDKN2A, GNRHR, PITX2, LIG4, MYBPC3, MATN3, SPINK1, CPS1, VHL, CDKN1A, RB1, CASR, MTR, RAD50, GUCY2D, LRP5, FTCD, FANCC, FMO4, KCNQ1, NKX2-1, KIT, ADRB3, FAH, MGMT, APRT, LMX1B, MED13L, KCNJ11, CBS, ADA, BAAT, GJB3, ENPP1, CTSC, IDUA, AGRP, BTD, EDN1, HTR2C, TSC2, NDUFS8, PKD1, TPMT, FUT6, WFS1, KRT6A, HNF1A, SFTPA1, GJB6, PAH, COL4A4, H6PD, MSX1, CYP11B2, JAK3, DEFB1, FECH, FOXE1, ARSB, CD36, CYP2A6, INHA, MBL2, OLR1, PSEN1, PRODH, KRT8, NPHS1, FOXL2, FAAH, PENK, COMT, EPB42, HSD17B3, GSTT1, HFE, RNASEL, PLA2G7, SNCAIP, CYP2A13, G6PC1, PC, RET, GABBR1, PAX9, CDA, FUT3, PRNP, SHMT1, GNAS, KCNE2, MYF6
